Paper: PMC7814464
Source: Rummagene, which extracts columns of genes from supplementary tables. Genes are given as human symbols even where the study used another organism, and not in the table's order.

Column: 13148_2020_Article_975.nxml--Unnamed_3
Caption: consistent with the MCCS dataset, albeit generally greater, in particular for ISM1 (HR = 1.**4**)  Pooled hazard ratios for the association between methylation levels at the ten most VMRs and overall survival: meta-analysis of the MCCS and TCGA resultsGene*APCTMEM101ISM1ASCL2HIST3H2ANKX6HCG4P3HES5CELF2EFCAB4B
Genes (7): APC, ASCL2, CELF2, CRACR2A, HES5, ISM1, TMEM101

Column: 13148_2020_Article_975.nxml--MCCS; 13148_2020_Article_975.nxml--Unnamed_0
Genes (8): APC, ASCL2, CELF2, CRACR2A, H2AC25, HES5, ISM1, TMEM101
